Paper: PMC9794087
Source: Rummagene, which extracts columns of genes from supplementary tables. Genes are given as human symbols even where the study used another organism, and not in the table's order.

Column: DataSheet_1.docx-0-proteomic_without_abundant_protein_depletion
Caption: out potential biomarkers which could be easier to test and apply in clinics ( **Supplementary Figure S1**)  Click here for additional data file
Genes (16): APOC4 PF4 THBS1 IGFBP3 BCHE LGALS3BP FCGR3A B2M PIGR PROC PRKAG2 IGFALS HPR CRP EFEMP1 APOF

Column: DataSheet_1.docx-0-proteomic_with_abundant_protein_depletion; fimmu-13-1051353.nxml--Description
Caption: out potential biomarkers which could be easier to test and apply in clinics ( **Supplementary Figure S1**)  Click here for additional data file
Genes (20): PLXDC2 HP CNDP1 IGF2 ICAM1 IGFALS CD5L C4A ENPP2 DBH MRC1 GAPDH CD163 SEMG2 APOC3 IGFBP3 CRP B2M NPC2 ADA2
